Paper: PMC10211291
Gene lists read by software from the paper's tables and supplementary files (Rummagene). Names were converted to human gene symbols, whatever the organism studied; row order is not kept.

Column: 13148_2023_1507_MOESM7_ESM.xlsx-TS2_Winsorization-Table_S2
Caption: major cell types from whole blood (WB) obtained from volunteer adult smokers (n = 6**7**)  Additional file 7: Supplementary tables
Genes (6): CD14, CD19, CD4, CD8A, FUT4, NCAM1

Column: 13148_2023_1507_MOESM7_ESM.xlsx-TS3_Cell_type_Smoking-CpGs-Unnamed_15
Caption: major cell types from whole blood (WB) obtained from volunteer adult smokers (n = 6**7**)  Additional file 7: Supplementary tables
Genes (131): AHRR, ALPP, ANKDD1B, ANPEP, ARHGEF16, ATG16L2, ATP9A, AVPR1B, B4GALT6, BCL7A, BGLAP, BICDL1, BMF, BNIP5, C10orf105, C1orf21, CBFA2T3, CELF1, CENPX, CIRBP, CLDND1, CLK3, CLSTN1, CMTM2, CNR2, CNTNAP2, CPAMD8, CPOX, CSRNP1, CTDP1, CYSLTR2, DAPK2, DGKZ, DHRS9, DMTN, DNMT3A, DOK1, EHBP1L1, ERLN, ETS2, ETV6, F2RL3, FGF23, FOXP1, FUCA1, FUT7, FYTTD1, GFI1, GGACT, GNA12, GNG12, GPR15, GPR55, GPR68, HHAT, HIPK2, HOXA10, HOXA6, HOXA7, HTT, IFIT3, IFITM1, ITGAE, ITGAL, ITPR2, KLF6, LAPTM4A, LCP1, LOXL3, LRP5, LRRN3, MFAP2, MRPL44, MTSS1, NDE1, NFKBIA, NKX2-3, NRIP1, NRP2, NRXN2, PARVG, PATZ1, PDZD2, PIK3CD, PIK3R5, PITPNA, PLEC, PLXNB1, PPP1R15A, PRRC2B, PRSS23, PTK2, QTMAN, RARA, RARG, RUNX3, RUSC1, RXRB, SEMA7A, SIN3B, SKI, SLA, SLC24A3, SLC2A1, SLC41A1, SLC44A1, SMIM3, SOCS3, SPATA33, SRM, SRSF10, ST6GAL2, STAT5A, TGM3, TMEM86A, TNFSF4, TNRC18, TNRC6C, TOM1L2, TREML2, TRIM27, TSHR, TTC39C, TUBA1B, UTF1, VARS1, WDR76, XYLT1, ZC3H12A, ZMIZ1, ZNF750

Column: 13148_2023_1507_MOESM7_ESM.xlsx-TS8_RNAseq_DEG_in_B_cell-Table_S8_Differentially_expressed_genes_DEGs_in_smokers_peripheral_B_cells_n_519_at_p_0_01
Caption: major cell types from whole blood (WB) obtained from volunteer adult smokers (n = 6**7**)  Additional file 7: Supplementary tables
Genes (389): ABCB4, ABCD2, ACSM3, ADAM23, ADAM8, ADAM9, ADAMDEC1, ADGRB2, AFF3, AICDA, AJM1, AK8, ANKAR, ANKRD33B, ANTKMT, AP3B1, APBB2, ARHGAP24, ARHGAP32, ARHGAP6, ARK2N, ARRDC4, ATF5, AUTS2, BACH2, BAIAP3, BASP1, BBC3, BCAS1, BCL2L2, BLTP3B, BLVRA, BMERB1, BMF, BMP3, BORCS6, BTG1, C16orf54, C19orf44, C1orf162, CAMK2D, CAPN2, CCL4, CCR10, CCR9, CCSER2, CD1C, CD226, CD5, CD55, CD82, CDAN1, CDC42EP3, CERS6, CERT1, CGAS, CHML, CIDEB, CLEC2B, CLEC4A, CLNK, CNKSR2, COBLL1, COCH, COL18A1, COL4A4, CPAMD8, CPLANE1, CPOX, CPTP, CSF2RB, CTSA, CTSH, CTTNBP2NL, CWC27, DALRD3, DAXX, DCHS1, DENND2C, DHX38, DIABLO, DNASE1L3, DNM1, DOK1, DOK3, DPYSL2, DTX4, ECHDC3, ECPAS, EEF2K, EGLN3, EIF4E3, EIF4G3, ELAPOR1, ELP4, ENKD1, ENO2, EPOR, ETV7, EVA1C, EXO5, F2RL3, FAAH2, FAHD2B, FAM117A, FAM50A, FAM50B, FANCC, FBXL14, FBXL16, FIG4, FOXP1, FRS2, FRY, FUCA1, FURIN, FUT7, GALK1, GBA1, GCLC, GDPD5, GLMN, GLT8D1, GMFB, GNAZ, GPA33, GPCPD1, GPER1, GPR132, GPR15, GPR55, GRK5, H3-3B, HABP4, HADH, HDAC9, HES1, HFE, HIF1A, HIPK2, HOMER3, HPDL, HTRA2, HTRA4, ICAM1, IER5, IFT56, IKZF2, INKA1, IRF5, IRS2, ITGA3, ITGAL, JAK2, JAZF1, JSRP1, KBTBD8, KCP, KDM5B, KEAP1, KIF21A, KIF27, KLF3, KLHL6, KRABD5, KSR1, L1CAM, LARGE2, LCOR, LGALS1, LGALS3, LINS1, LLGL1, LMNA, LNPEP, LPIN1, LRRC75B, LSS, LTBP4, LYST, LZTFL1, MACROD1, MAD1L1, MAGI3, MAL, MAP1S, MAP3K12, MAP4K5, MAPK11, MAPK12, MARK1, MB21D2, MCTP2, MED17, MED30, METTL26, MFN1, MGAT3, MGAT5, MISO1, MLH1, MOB3A, MOGS, MON1B, MPZL1, MRPL41, MSANTD4, MSI2, MTARC2, MTM1, MVP, MYBL1, MYH10, MYH11, MYL9, N4BP3, NAA80, NCALD, NCF4, NECAB3, NEDD9, NFATC3, NFE2L1, NFE2L3, NFKB2, NIBAN1, NIF3L1, NME2, NOD2, NRIP1, NUGGC, OTUD7B, PAM, PARP3, PBX4, PCBP4, PDE3B, PDF, PELP1, PGGT1B, PHLDB1, PIAS2, PIK3R5, PIK3R6, PITPNA, PITPNM2, PLCL1, PLD3, PLGLB1, PLOD3, PNMA1, POLR1H, PPIP5K2, PPP1R26, PPP1R35, PRAG1, PRDM8, PRICKLE2, PRKAG1, PRKCE, PRRT3, PRXL2B, PSME4, PTGER4, PTK6, PTS, PUDP, QKI, RAB34, RAB37, RAPGEF1, RAPGEF5, RARA, RARG, RASA3, RASGEF1A, RASGEF1B, RASGRP3, RELB, REX1BD, RFC3, RIC8B, RNF144A, RNF207, RPS6KA6, RPUSD2, RRAGD, RUNX1, SACK1G, SAFB, SCAF1, SCAND3, SCN3A, SEC22C, SH3RF1, SHISA8, SHLD3, SKP1, SLC12A4, SLC12A7, SLC16A10, SLC1A5, SLC25A23, SLC35D2, SLC37A2, SLC38A11, SLC43A2, SLC46A1, SLC75A1, SNX10, SOX4, SP140L, SPATA20, SPOPL, SSPN, STAM, STEAP3, STOX1, STX7, TAPT1, TAS2R13, TBC1D10B, TBC1D12, TBXA2R, TBXAS1, TCAF2, TCEAL4, TCF7, TENM4, TESC, TGIF2, TICAM1, TK2, TM2D1, TMEM79, TMEM86A, TMTC2, TMUB1, TOB2, TOR4A, TP63, TPD52, TRA2B, TRADD, TRAF3, TRDMT1, TRERF1, TRIM32, TRPM2, TRPS1, TSLIG3C, TTC22, TTC38, TUBB4A, TUFT1, UBE2E2, UBE2QL1, UBE2W, UGGT2, UPF1, UTRN, VAV2, VAV3, VIM, VWA7, WBP2NL, WNT2B, WNT6, XPNPEP2, ZBTB10, ZBTB38, ZBTB7A, ZC3H12A, ZDHHC14, ZDHHC18, ZDHHC19, ZHX3, ZNF135, ZNF296, ZNF318, ZNF326, ZNF574, ZNF618, ZNF775, ZNF777, ZNF791, ZNF800, ZSCAN20, ZYG11A

Column: 13148_2023_1507_MOESM7_ESM.xlsx-TS9_B_cell_DEGs_Bnv_adj-Table_S9_Differentially_expressed_genes_in_smokers_s_B_cells_after_adjustment_with_naïve_B_cell_proportion_n_419
Caption: major cell types from whole blood (WB) obtained from volunteer adult smokers (n = 6**7**)  Additional file 7: Supplementary tables
Genes (280): ACKR3, ADAM17, ADAM9, AICDA, AIRIM, AK8, ANK2, ANTKMT, ARHGAP24, ARHGAP44, ARHGAP6, ARID1B, ARK2N, ARL6IP6, ARVCF, ATOSA, ATXN7, AUTS2, AZIN2, BAIAP3, BASP1, BBC3, BBS12, BIRC3, BORCS6, C16orf54, CALHM1, CBLB, CCDC106, CCDC28B, CCNK, CCR10, CCR7, CD1C, CD82, CDK5R1, CERS4, CERT1, CGAS, CLNK, CNKSR2, COBLL1, COCH, CPAMD8, CPED1, CPOX, CTNNAL1, CTPS1, CTSH, CTTNBP2NL, CTU1, CUX1, CXCR5, DALRD3, DAXX, DCHS1, DNASE1L3, DNM1, DOK1, DPYSL2, ECHDC3, EGLN3, EGR2, EGR3, EIF1B, ELAPOR1, ENC1, ETV7, EXO5, F2RL3, FA2H, FAM114A2, FAM117A, FAM194C, FAM50B, FANCC, FBXL16, FGF9, FIG4, FOXP1, FRY, FUCA1, GALNT6, GALNTL6, GCSAM, GEN1, GPCPD1, GPR132, GPR15, GPR25, GPR55, GRK5, HDAC9, HES1, HFE, HNRNPA3, HOMER3, HPDL, HPS5, HTRA2, ID3, IFNAR2, IL23A, INKA1, ITGAL, JSRP1, KCNIP2, KDF1, KIF21A, KRT18, L1CAM, LAMP5, LARGE2, LLGL1, LOC124902694, LPP, LRRC4, LSM14B, LSR, LTA, LTB, LYL1, MAL, MAMLD1, MAP4K5, MAPK11, MAPK12, MARCKSL1, MARK1, MBD5, MED17, MFN1, MGAT3, MICA, MIF4GD, MISO1, MRFAP1L1, MRM1, MRPL41, MRPS18B, MSI2, MTARC2, MYH10, MYH11, MYO1B, N4BP3, NAMPT, NCALD, NECTIN1, NELFA, NFE2L1, NFE2L3, NFKB2, NIF3L1, NME2, NOP14, NOP56, NR4A1, OTULIN, PCBP2, PDE3B, PDF, PELO, PELP1, PLGLB1, POGZ, POLR1H, PRKAG1, PROX1, PRR5L, PRXL2B, PSME4, PTGER4, PTK6, PTPN12, PTS, PURB, RARA, RARG, RASGEF1A, RASGEF1B, RASGRP3, RBM15, RBM44, RFC3, RNF113A, RNF207, RNF40, RPUSD2, RSPH4A, RWDD2B, SAFB, SCAND3, SEC22C, SETBP1, SGF29, SHISA8, SHISAL2A, SHLD3, SKOR1, SKP1, SLC15A4, SLC16A10, SLC25A38, SLC2A5, SLC38A11, SLC46A1, SLC75A1, SLC7A7, SMCHD1, SOS1, SPATA20, SPHK2, SRGAP2, SRGAP2C, STEAP3, STOX1, SV2B, SYNGR2, TAS2R13, TASL, TBC1D10B, TCEAL4, TCL1A, TENM4, TGIF2, THNSL1, TICAM1, TIMM23B, TINCR, TJP2, TMEM102, TMEM115, TMEM79, TNFSF9, TOMM34, TPD52, TRA2B, TRADD, TRAF2, TRAK1, TRDMT1, TRERF1, TRIM32, TRMT1L, TRPS1, TTN, UBE2QL1, UPF1, UTS2B, VASH1, VWA7, WDCP, WDR53, WNT10A, WNT2B, XPNPEP2, YARS2, ZBTB10, ZC3H12A, ZDHHC19, ZEB2, ZMAT3, ZNF17, ZNF304, ZNF419, ZNF420, ZNF552, ZNF574, ZNF618, ZNF688, ZNF703, ZNF775, ZNF777, ZNF784, ZNF786, ZNF791, ZSCAN16, ZSCAN2, ZSWIM3

Column: 13148_2023_1507_MOESM7_ESM.xlsx-TS13_smCpGs_and_GWAS_SNPs-Unnamed_13
Caption: major cell types from whole blood (WB) obtained from volunteer adult smokers (n = 6**7**)  Additional file 7: Supplementary tables
Genes (41): AHRR, ALPP, ATG16L2, BGLAP, CELF1, CENPX, CNR2, CNTNAP2, CPAMD8, CSRNP1, CTDP1, DHRS9, EHBP1L1, F2RL3, FUCA1, FUT7, GFI1, HOXA6, HOXA7, HTT, IFITM1, ITGAL, LRP5, MFAP2, NFKBIA, NKX2-3, NRXN2, PLEC, PPP1R15A, PRSS23, RUSC1, SEMA7A, SLC2A1, SLC41A1, SMIM3, SRM, TNFSF4, TREML2, TRIM27, TUBA1B, ZMIZ1

Column: 13148_2023_1507_MOESM7_ESM.xlsx-TS16_Integration_of_smCpGs-Unnamed_13
Caption: major cell types from whole blood (WB) obtained from volunteer adult smokers (n = 6**7**)  Additional file 7: Supplementary tables
Genes (137): AHRR, ALPG, ALPP, ANKDD1B, ANPEP, ARHGEF16, ATG16L2, ATP9A, AVPR1B, B4GALT6, BAHCC1, BCL7A, BGLAP, BICDL1, BMF, BNIP5, C10orf105, C1orf21, CBFA2T3, CELF1, CENPX, CIRBP, CLDND1, CLK3, CLSTN1, CMTM2, CNR2, CNTNAP2, CPAMD8, CPOX, CSRNP1, CTDP1, CYSLTR2, DAPK2, DGKZ, DHRS9, DMTN, DNMT3A, DOK1, EHBP1L1, ERLN, ETS2, ETV6, F2RL3, FGF23, FOXP1, FUCA1, FUT7, FYTTD1, GFI1, GGACT, GNA12, GNG12, GPR15, GPR55, GPR68, HHAT, HIPK2, HOXA10, HOXA6, HOXA7, HTT, IER3, IFIT3, IFITM1, ITGAE, ITGAL, ITPR2, KLF6, LAPTM4A, LCP1, LOXL3, LRP5, LRRN3, MAP3K5, MFAP2, MIDEAS, MRPL44, MTSS1, NDE1, NFKBIA, NKX2-3, NRIP1, NRP2, NRXN2, PARVG, PATZ1, PDZD2, PIK3CD, PIK3R5, PITPNA, PLEC, PLXNB1, PPP1R15A, PRRC2B, PRSS23, PTK2, QTMAN, RARA, RARG, RUNX3, RUSC1, RXRB, SEMA7A, SIN3B, SKI, SLA, SLC24A3, SLC2A1, SLC41A1, SLC44A1, SMIM3, SOCS3, SPATA33, SRM, SRSF10, ST6GAL2, STAT5A, TGM3, TMEM86A, TNFSF4, TNRC18, TNRC6C, TOM1L2, TPST1, TREML2, TRIM27, TSHR, TTC39C, TUBA1B, UTF1, VARS1, WDR76, XYLT1, ZC3H12A, ZMIZ1, ZNF750

Column: 13148_2023_Article_1507.nxml--Gene
Caption: DEG Analysis 1 revealed 8**3**  Representative peripheral blood B cell genes differentially expressed in smokersGPR15HOMER3GPR55MGAT3ARHGAP6ETV7ITGALNCALDSTEAP3HFEFOXP1AK8NFE2L3MFN1AICDACPAMD8SLC46A1TRERF1MYH10IGLC7L1CAMRARATRPS1BBC3MAPK11CD82MTARC2BMF*CCR10ABCB4*MYL9*TICAM1ARHGAP32*RARGMAPK12CD226*PARP3*GPR132ITGA3*CCR9*COL18A1*IGHE*VAV3*CCL4*
Genes (31): AICDA, AK8, ARHGAP6, BBC3, CCR10, CD82, CPAMD8, ETV7, FOXP1, GPR132, GPR15, GPR55, HFE, HOMER3, ITGAL, L1CAM, MAPK11, MAPK12, MFN1, MGAT3, MTARC2, MYH10, NCALD, NFE2L3, RARA, RARG, SLC46A1, STEAP3, TICAM1, TRERF1, TRPS1
